Paper: PMC9127616
Gene lists read by software from the paper's tables and supplementary files (Rummagene). Names were converted to human gene symbols, whatever the organism studied; row order is not kept.

Column: DataSheet1.XLSX-STab1-Unnamed_7
Caption: Click here for additional data file
Genes (35): COL1A2 ATP8B1 LRBA BMPR1B VPS53 TINF2 TRPV4 PHC1 HDAC8 JAG1 SMARCA2 STIL RARA IGSF1 FGFR2 CRIPT SLC26A4 RTTN DNA2 CDAN1 SOX2 LAMTOR2 HYAL1 FANCA NBN GH1 NPR2 MESP2 PORCN RAB18 ERCC3 GNPTAB CHD7 OTX2 ALMS1
